Paper: PMC10847876
Source: Rummagene, which extracts columns of genes from supplementary tables. Genes are given as human symbols even where the study used another organism, and not in the table's order.

Column: mmc1.docx-0-Table_S1_Correlation_matrix_and_descriptive_statistics_for_KIT-M3_cohort_N_4_782
Genes (7): KRT3 KRT7 KRT5 KRT10 KRT9 KRT1 KRT4
